Gene lists read by software from the paper's tables and supplementary files (Rummagene). Names were converted to human gene symbols, whatever the organism studied; row order is not kept.

Genes (33): GSTT1, PLAC9, ADAMTS2, OR2L13, TOM1L1, DEAF1, COL5A3, HCN2, GABRB1, PKHD1L1, HLA-DRB5, JAKMIP3, LIF, DEXI, PYROXD1, PDXK, ALPG, ICA1L, TRPS1, RFLNA, PCGF3, ZNF787, PRKCH, SPSB4, NELFA, C14orf119, SMAD3, CCS, LRRK1, TP53INP2, SERPINB9, SIN3B, LOC391322
Column: ijmm-41-01-0220.nxml--Unnamed_2
Caption: of 19 hypermethylated and 17 hypomethylated CpG sites were selected that matched these criteria (**Table IX**)  List of the top 19 hypermethylated and 17 hypomethylated corresponding genes selected as possible diagnostic markersGene affectedDEAF1GSTT1ADAMTS2SIN3BHLA-DRB5ZNF787LIFJAKMIP3WHSC2HCN2FAM101ALRRK1COL5A3PKHD1L1PYROXD1SERPINB9LOC391322TOM1L1TP53INP2ICA1LSPSB4CCSPCGF3PDXKTRPS1ALPPL2DEXIPLAC9GABRB1SMAD3C14orf119HLA-LPRKCHOR2L13

Paper: PMC5746328
